Paper: PMC8958379
Gene lists read by software from the paper's tables and supplementary files (Rummagene). Names were converted to human gene symbols, whatever the organism studied; row order is not kept.

Column: br-57-1-69.nxml--A_Annotated_variants
Caption: more than a year, and the PDGRFA-PRKG2 translocation disappeared in a repeated NGS test (**Table 2**)  Results of next generation gene sequencing after imatinib treatment. The oncogenic mutation (PRKG2/PDGFRA translocation) has disappearedGeneMKI67ZNF24INDEL:C. Novel variants SNV:SDHCERBB4BARD1FGFR4HIST1H2BJABL1NUP98PTPROFANCAGTSE1RUNX1
Genes (13): ZNF24, GTSE1, ERBB4, H2BC11, MKI67, RUNX1, BARD1, SDHC, PTPRO, NUP98, FGFR4, FANCA, ABL1
